Gene lists read by software from the paper's tables and supplementary files (Rummagene). Names were converted to human gene symbols, whatever the organism studied; row order is not kept.

Genes (1511): CHRNB4 LEKR1 DNAI1 INKA2 GCGR PSD2 DNAH6 CAMKMT RLN2 HSD17B3 CLTCL1 PCLAF PDZD4 CD4 ZC2HC1B PKIA PRRT4 COL23A1 TEK CD163L1 NR5A1 CYP46A1 DNAH2 FER1L6 COL20A1 FCAMR FAM131B MYOZ1 ATP8A1 PON1 FBLN5 RAB40A ACKR2 VOPP1 KCNAB2 NUBPL PDZD2 CDC45 KNDC1 SYT12 SLC30A10 GPR39 CD177 REN SPATA32 GAL3ST1 APC2 DIO2 FBXL13 TEKT1 MMP21 NDC80 CMC1 UBQLN3 CCDC85A GRIK1 SCUBE3 PLAC8 PCDHA2 IGF2BP3 SLC11A1 ARHGEF15 ETV2 DNAH11 SPATA7 MAP2K6 EXOC3L1 ABLIM2 KIAA0319 EXO1 DNAH9 ADD2 PTGS1 MSH4 DLGAP1 GRIK4 LRMDA PLA2G7 C21orf58 DYNLT2 C12orf56 NUF2 P2RX6 NTN5 RUNDC3A TLCD4 FOLR3 SEPTIN4 DNMT3B TTLL10 DOCK3 EDAR PTPN20 NLRC3 TOP2A PCED1B DNM3 GOLGA8J CPA2 MGAT5B ALB PLK4 MBP SCN3B ENPP6 PRUNE2 REEP1 SAXO5 CHRM3 OSBP2 IL1R2 BNIP5 ATP13A5 HMGCS2 C2 NOTCH4 SCIN SERPINI1 MCIDAS AANAT PTPRT GRAMD1B CASQ1 RGS20 LRRC28 BCO1 DGKI C2orf72 CRB2 LYPD1 ADCY5 TGM3 CTNND2 MPPED2 SLC51A GNAZ KRT40 ILDR2 SPMIP8 TLCD3B CATSPER1 CNTD1 GRIN2D SCN4A HPSE HOXA7 ADARB1 PRR5L ADGRF3 CD79B S100B ADGRF4 ZBTB7C KEL TPK1 LGR6 OIT3 CPNE4 LMAN1L VAT1L TRIM50 MAP3K15 CD200R1 RSPH14 AGMO SDR9C7 PTPRB CFAP65 DEPDC4 CNTN4 CKMT1B PPM1L ST8SIA1 DAPL1 SDHAF3 STAG3 FGGY KIF4A ZNF610 ZNF365 CARNS1 LRRC66 CHGA RASGRF1 SPINK5 SLC23A1 CFAP144 TSGA10 GOLGA8K MKX RNF170 FNDC5 ZC3H12D PATL2 NTRK3 GRIA2 MATN4 TPH2 DCT RAD21L1 SFTPD MMP20 ZDHHC19 THEM5 HLA-DQB2 FAM78A GPR17 RAG1 NKX3-2 MTMR8 NCAM1 TEX35 RHOXF1 SELP VSNL1 ERG SPTLC3 HIGD2B CLEC18B ST6GALNAC1 ZP1 CTRB1 CACNA2D3 IRAG1 NTNG1 ANKRD18A GOLGA6D IL31RA CCDC169-SOHLH2 GRID2IP GAPDHS RDH12 CCNJL NUP62CL ACSL6 RTBDN ANKRD31 SLC26A9 ST3GAL6 GPR173 ARHGAP28 ASB2 SPMAP2 GFI1 IL18RAP NPPB SLC39A12 SLC30A3 ACOX2 MDH1B COL25A1 SLC22A13 ECE2 MKI67 DNASE1L3 GALNT8 POMC KCNJ16 DCDC1 PSCA KLRC3 SLC28A1 CYP19A1 ALOX15 PLA2G6 CDHR2 PGC HOXB3 CMTM2 PAX9 SKA1 PLA2G4E ATP6V0A4 PAX6 MUC3A SKIDA1 LPAR5 HECW2 ERCC6L VSIG1 DAB1 PRODH2 UPP2 PLA2G10 MYLK4 NTNG2 CECR2 S100A5 SCN5A FRMD7 WBP2NL CSMD2 FAM217B TIE1 SPG21 ZYG11A ARHGEF4 AQP6 SLC26A4 FANCD2 SSBP3 SUGCT DNAH8 CNGA1 ERFE GLS2 ZGRF1 NCF4 PCSK9 RGS14 GUCY2D TRABD2A KRT37 SLC4A8 SAMD15 MELK C4BPB CFAP141 BRCA2 SLC35F1 NOS2 ZNF573 PGLYRP2 BRCA1 CARMIL2 C10orf90 RASGRF2 TMIGD2 KHDC1L COLEC10 FGF1 CRYBA2 KCTD4 RSPH10B PLCL1 TRIM31 KCNH8 DNAJC22 LPO THEMIS CSF2RB RAD9B PLCE1 TSLP MACROD2 PNPLA5 DMRT3 LRRIQ4 PBK TMEM82 IL36G CHD5 CR1L APOBEC3A ASAH2 DIAPH3 CCDC33 CFAP276 PANK1 LARGE2 TP63 GINS1 REXO5 MCOLN2 SGCD CDH13 DYNLRB2 SLC45A2 SYNDIG1L GH1 FAM227B CYP27C1 KCNH2 LUZP2 CD300A CD36 GARIN5B RAPGEF5 DPF1 LDHAL6A GPR132 GNAT1 CRLF2 ITGAE RHOH ALK SLC1A2 XXYLT1 ENTREP2 HAVCR1 PKD1L1 MYRFL CKMT2 CCDC158 GPLD1 GSDMC NAALADL1 VPREB3 TMEM108 ADAM22 IGFBPL1 OVOL3 FRMPD3 PKMYT1 POTEJ SLA2 CCDC30 CFAP20DC UBE3D XAF1 FLT3 KLK4 OSM CLEC18C SLC4A10 SPDL1 PPP2R2C PDIA2 TOGARAM2 ABTB3 CATSPERD GABRG3 PRELID2 PPEF2 KCNK9 FAM13C CNTNAP3 PLEKHM3 KLRD1 CCDC148 TMEM239 RNF128 PPP1R1C GALNT13 MGAM ISM2 SLC5A2 PLA2G4D ADGRV1 MYO1F CACNA2D1 GYG2 PABIR3 KLKB1 CEMIP PLCH2 PPP1R14D CATSPERZ ITGAX CHEK2 SHCBP1 PGM5 ANO7 FKBP6 AFAP1L1 RYR1 TMEM190 BCL11A CLXN ADRA1A HS3ST1 GRAMD1C UGT2B7 NRG2 NMNAT2 HTRA4 STX1B FBXW10 ARID3C ELMO1 DISP1 LCN12 PLSCR2 NTF4 SHISA9 C1QTNF9B HNF4G TNNC1 SHANK2 RASGRP1 GBP7 ERC2 HIF3A CRYBG2 KY ALDH5A1 ARK2C GJB7 TDRD9 LMTK3 PLAG1 BMP5 SLC15A1 CNTLN SPTB ATP13A4 LRRN3 NFE2 USHBP1 TICRR KCNH4 LDB3 CHRNA3 GFI1B CFAP92 MYLK3 SPAG17 HORMAD2 ZSWIM5 PNLIPRP3 SPEF2 WFDC3 LGALS9C TTC16 CNDP1 RNFT2 IQCF1 ARHGDIG DNAH12 CFAP97D1 MYRIP CDH26 SRPK3 PIK3C2G SCART1 DPY19L2 BUB1B HLF ACR ZNF112 NUP210L SLC14A2 BLM CDHR5 MRAP2 TMCC2 ZNF280D KIF18B FAM180B TMPRSS11B SLC9A2 CR1 SNAP91 CLEC7A DISC1 KBTBD12 CADM2 ZNF726 ARMC2 ASB4 ERBB4 EFHC2 LRRC20 ACSBG1 IL7 SLC6A15 ZFR2 FGR MAP4K1 PPIL6 KCNE1 MCF2L2 HSD17B6 KIF6 SLC4A4 SLC30A8 PLCB2 PXDNL PCDH11X INPP5D WFDC6 APH1B KCNS1 EPHB1 UNC5A DMBT1 CENPE CCDC171 MIP HOXB6 SHD SLC22A16 AKAP14 LIPK SLC26A3 EFCAB11 NAV3 PTGER1 ASPG SNAP25 RUFY4 KCNJ10 BCAT1 TBPL2 SUSD4 ART4 CLCN1 CAPS2 SYTL3 LHFPL1 FUT6 TCAF2 ACSM1 ZNF385D CNBD2 COLEC11 AJAP1 HHATL MEIOC TTC6 SPAG6 GLDC CELA2A SMYD3 MADCAM1 STAC HEATR4 PLPP4 PKNOX2 FIP1L1 CMPK2 TNNT1 SLC39A5 GP6 SLC6A17 GPR68 FOXM1 ACOT11 KLHL10 TRPM6 TRPM2 TMPRSS6 ARHGAP19 PKD2L1 SCN11A AFG1L ASPM RANBP17 PNMA8A CEACAM16 KRT39 FNDC1 RASGRP2 PALM3 KLRF1 VIL1 NXPH4 PRDM14 PTX4 DLGAP4 TMEM150B RANBP3L MCF2L SLC6A11 SCIMP COL2A1 SPIN2A MOGAT3 PTCH1 GRAP DNAI3 CR2 RPGRIP1 ATP1A2 SPTBN4 MPP4 DNAJB13 TBX20 NAALADL2 CDHR4 HOXD10 NPHS1 PRKG2 ACE2 SAMD13 DDX25 INSYN2B MYO1A NT5DC4 GUCY2C CLGN VWA5B2 RRM2 LRRC34 EPHA7 AGBL3 EPM2A VIPR1 CDKL4 SPATA22 PCDH12 NEB TTLL9 CKAP2L CRYGN CA3 FBN2 HSH2D NREP PLXNC1 GRM4 FXYD7 ERICH6 KCNIP2 NPNT IRF5 CHODL EPPIN-WFDC6 CC2D2B A2ML1 STRC NWD1 C1QTNF6 TBC1D10C ADCY10 PARPBP GPC5 EQTN LCA5L XRCC3 TMEM151B PRIMA1 WDR49 LY6G6F SPATA9 MED12L MYCBPAP PHEX CACNA2D4 OTOGL KLRC2 RAPGEF4 ANKRD24 AOAH NPAS3 LRP1B NCF2 MYO7A NOXRED1 ANO3 HRC TENM1 SLC18A2 TBXA2R HAL SLC6A7 ELAVL2 HEPHL1 MEIG1 CCNI2 C9orf50 ART1 OSBPL5 ASXL3 KRT9 PIK3R5 POU2F2 TTC23L PSTPIP1 FAM228A PSD OTOA TG AKAP3 SYNGR3 AGAP2 NRK DENND1B DLG2 RSPH10B2 MEGF11 IGFN1 C11orf65 CYP3A43 KRT20 DYSF RAB26 ABCG2 DUOX1 CALY TYROBP COL9A3 FSD1 MYO15A COL8A1 OCSTAMP ZNF630 SLC16A7 CYP2B6 KCNN2 SPOCK2 CFAP57 ABCC6 SLC16A12 CEP55 AKAP7 ANKRD35 MCF2 FAM178B IL1RAP AGXT2 GAS2 KLRG1 TPX2 CACNA1B PABPN1L IBA57 DAPK2 LDHD KIF12 LPAR6 RAD51AP1 DTL PDE2A SLC9B1 NEK5 ANO1 CIMIP2B SPC25 MECOM E2F7 CNTNAP3B CPNE9 CDHR3 ARHGAP15 DRC1 RIPOR2 HORMAD1 ZNF385B SYPL2 C4orf36 CACNG7 PROZ WDR31 FLI1 DHRS2 TMEM63C DPF3 AMBP DHRS9 AGBL2 MUC4 MLIP THSD7B SEPTIN12 LVRN TMOD4 AMHR2 KCNN3 STPG1 NMUR1 KLRK1 CRACD DEUP1 RSPO4 ADAM11 CXCR2 SOSTDC1 MYOCD CNNM1 LHX5 RERGL SLC6A12 NLGN1 SLC6A13 PCLO CERS3 SSUH2 OVCH1 ZNF560 CACNA1A MYL3 CDCP2 GPR158 SORL1 ANXA13 HYDIN ATP6V0E2 TLDC2 CDH22 NEURL1 CPLX3 UNC13A ENTPD3 FBXO24 FRMPD1 ADGRG3 ARHGAP9 OR51I1 ZFP64 FAM131C KCNK12 SLC44A5 IL2RB SLC2A5 INHBE FOLH1 TMC7 TRMT9B CASP5 VASH1 CD8A IL17REL SIDT1 SEC14L5 TPH1 STKLD1 ALOX5AP SLC25A41 NYAP1 SMTNL2 CDHR1 CARD11 GBP6 CRHR1 F2 CYP4B1 CIBAR1 SOHLH2 COL21A1 RBP4 TMEM232 FABP6 SEZ6 GLT1D1 EMCN CRYBB3 ADGRF5 MPL LEMD1 TNNT2 TPTE2 TPSAB1 FSTL4 CFAP52 PRG3 IMPG2 BRINP2 CAMK2B NRG4 CLDN16 XKR9 TLR6 TDRD1 RIIAD1 SYT5 GPR160 CCDC110 BUB1 CEP128 P2RY6 TMEM255A COL28A1 GALNT9 DLGAP5 TACR1 BTNL9 ENO4 ABCC4 L1CAM SLC35F3 PKLR TRPC4 VWF SCAND3 TRIM46 SHBG REEP2 ATRNL1 CYP2E1 RNF32 CDC20B CYP2A7 SLC4A9 ITIH2 PNCK PRR35 SV2C TPRG1 AMDHD1 PRAM1 ZFP2 SYT3 DOK7 NRCAM ADTRP SELL FGF5 CTTNBP2 C1QTNF9 ITIH3 NR1I2 TLE6 NINJ2 CAMKV CLCNKB KRT32 TRPM3 SLC27A6 CPNE5 SPINK4 AHNAK2 TBX4 CCDC183 BCAS1 STEAP1B PSG1 RAD51B SOX6 ADORA1 NLGN4X ADD3 C12orf76 ESRRB CLASP2 TBX1 IGDCC3 SGSM1 MEF2C BTLA SEPTIN1 NCAPG CYP17A1 KLRC1 ZNF214 ATP1A3 F5 FAM81A IGSF22 TDRD5 KCNC4 AKAP6 CDH23 MAP3K7CL DOCK2 BCAN RAD51 CLCA2 ADGRG2 LMO3 CA4 AMY1A CYP11A1 BTC TNNI1 CFAP77 TTLL13 IL5 GRIN2C GATA2 BTBD16 SHOC1 ZNF707 ZNF438 PNMT C19orf67 VEPH1 LGI2 HAPLN2 EFCAB13 CCDC15 MUC13 MAST1 SLC39A4 PAH CFAP44 EFHB ZSCAN31 AIFM3 LYLDT1 HSF5 PRICKLE1 CHIT1 AK7 NKX2-5 ATP8B3 ACAP1 PPFIA4 LCT UBASH3A AK5 BCL2L14 LTK C3orf22 PLIN4 SCNN1G C1orf167 RGS6 SLC5A11 FEZF1 ATP2B2 KIF17 TULP1 EYA4 DNAI2 YIPF7 MOGAT2 NKAIN4 GOLGA8R KIF26B CYB5R5 LANCL3 COL4A4 FRMD4B CFAP61 SRGAP3 MEIOB SLC37A2 SPNS3 BEND6 PARVG DNAH10 EFCAB5 TEKT4 CCDC73 CLSPN ANKRD2 SGO1 PHACTR1 LFNG TESMIN TAFA2 ARMS2 CCDC160 UNC5C ITPKA SSC4D DUSP19 ADGRG6 DNAH17 GYS2 CCDC81 H1-8 SLC16A8 PFN4 P2RX5 STAB1 ZPLD1 ALKAL1 TFR2 PRCD RBM46 SEMA6D MATK SCUBE1 ZIC5 KCNH3 COCH BICDL1 CYTH4 DUSP15 CMKLR1 BANP ZNF491 NCR3 SRL KLHL3 MYO16 LCK IPCEF1 DEPDC1 CATSPER4 ADGRL2 UPK2 IL19 VAV1 PLIN5 PMFBP1 ARMH1 PLCH1 FHAD1 ZNF662 CDH19 ODAD3 PLD4 FAT2 PROC ELANE AKAP19 ANO2 SLC26A8 TCP11 CFTR PITX1 EVPLL IP6K3 NCMAP MB HBG2 KCNJ4 M1AP LYRM9 CHRM5 HBZ DMD WDR17 ARSL GRAPL MMEL1 ART3 PRSS55 IKZF3 CCDC150 CXorf58 TRIM7 SLC16A9 CLCNKA LMTK1 EXTL3 TTC34 WFDC5 WDR38 BFSP1 LAMP5 CCN6 CRTAM PDE8B ANKRD55 DRC12 DMRTC1B MRAP ERP27 CPNE6 CFAP46 LRRC31 HAUS7 PARP15 TSPAN32 COBLL1 MCMDC2 KREMEN2 SKAP1 KIF20A NCKAP5 SYT1 NALCN PLCXD2 ECT2L GABRB3 FPGT-TNNI3K HVCN1 KIF15 ASIC4 TBXAS1 PLAC1 PALD1 ZNF772 TROAP MFNG ABCC11 ANKS1B FAM3D DLGAP2 EMX1 KIAA2012 ITGAL CFI RIPPLY1 TSPOAP1 SACK1A CDCA2 PVRIG ZNF391 RAB3B PACRG GARIN2 ZNF674 ZAR1 DMXL2 PRPH PRKCQ WNT5B COL4A6 B3GAT1 FCMR MUC17 SLIT1 PRSS36 ANKRD7 KCNS3 UPK3A IGSF23 SPX CACNA1F SPATA4 TAF7L SLC26A7 ENPP3 CATSPERB ESR2 GARNL3 ROPN1 SLC38A9 KNL1 CHRFAM7A IZUMO1 GNAL TLL1 GPD1 DLEC1 PRODH S100PBP SCAMP5 PCDH9 DOC2A NTRK1 TSPAN18 SLC15A2 POLE2 STPG3 EFCAB8 ARHGAP22 TVP23A AMY1B DOK2 CSRNP3 MYH15 STK31 SKA3 MAPK10 DFFB CDH4 SALL4 PIK3AP1 TESC TMTC4 SCAI MGAT3 YBX2 SPDYC ZFP30 LYL1 MYEOV APOBEC1 SEPTIN3 IL22RA1 PRR29 DISP3 TRPC6 ACSBG2 CUBN FRY UMODL1 PCDH17 MOBP KIF5A TXK BEST2 WEE2 CNR2 GAREM2 CNGA4 SLCO2A1 WAS TSNAXIP1 CFAP54 ELOVL6 ADAM28 MEP1B ALDH1L1 RAD54B GAGE10 AQP4 RASAL3 GPC6 NLRP12 CYP3A4 ZBP1 GFRA3 SLC5A8 DOCK8 LYPLAL1 SLC24A4 CDC25C AKNAD1 DPRX TMPRSS9 AURKB NOL4 MSH5 USP6 SH2D4B PLXNA4 SPATA6L PRDM5 ODAD1 CATSPERE HHAT DRD2 ACSM3 UCMA CABP7 FAM184B NCAN PNMA2 IQGAP3 XNDC1N TMEM213 ENKUR CYP4Z1 RUNDC3B FAM153A OPRK1 GOLGA6A MAMSTR UNC79 ANKS6 DCST1 WDR62 PTPN22 GOLGA8M TMEM95 ACER1 CABP4 AXDND1 TTYH1 ACTN2 VGF BARD1 ARG1 DQX1 HRK FSD2 SLC38A8 MTMR7 FYB2 PIPOX ESCO2 NAPSA ABCG8 NCF1 LRRC36 CAPN14 CYP2C8 UTS2B AMMECR1 PCSK4 COL22A1 DNAI7 CCDC169 SCN8A SLC5A9 HOXA3 BLNK SDR42E2 RHCE PRTN3 DLGAP3 CAGE1 VSIG10L PDZD7 TMEM145 CABP1 TLL2 ANK3 GLP1R FTCD CELF5 METTL15 PLA1A CSGALNACT1 DNAH14 CIT CATSPERT MTTP CD300LG KIF25 P2RX2 FOXP2 TMEM182 KCNAB1 CLIC5 ARHGAP45 PSG6 CBY3 ZNF705A SYT15 TMEM266 DYNC1I1 KRT75 TMEM255B CYP4F12 FRS3 HK3 NBPF3 FYB1 NDUFAF6 C20orf173 B3GALT5 TNNI3K GPR143 ROBO4 GPR146 MUC12 GSG1L IQCH ACOT12 MYBL2 HPD RGS3 CIB2 ZNF780A WFDC1 CENPK DMC1 PTPRZ1 ACACB SORCS1 ALDH3A1 RIPPLY3 PLB1
Column: ncomms7351-s4.xlsx-lum_vs_stem-like-ID

Genes (1514): NPHS1 PLCE1 CFAP65 MKX KLRF1 ZBTB7C NBPF3 C4BPB KNDC1 MECOM CD300LG MYLK3 ARHGAP19 SLC28A1 FAM217B KCNAB2 IBA57 SEZ6 ENO4 BUB1 LRRN3 CCDC150 CCDC15 SLC39A12 ZNF674 FABP6 KCNS1 TAF7L ADRA1A PLCH2 ANKRD20A1 NRCAM CD4 NOTCH4 NLGN4X DLEC1 TXK FBXW10 STPG1 ITPKA MED12L RAG1 ADCY5 UBASH3A NAV3 SLC9A2 ZNF573 CNTNAP3 C21orf58 CELA2A CCDC110 TMEM82 ARHGAP28 CYTH4 PLB1 ERFE BRCA2 STAC SYT3 CABP7 PRG3 FCAMR NUP210L COL2A1 TMIGD2 LARGE2 CARNS1 ODAD1 SPATA4 SPOCK2 CYP46A1 CHRM5 MAP3K15 GPR132 BEST2 IL1R2 TTC16 RLN2 MOBP MAP3K7CL TMEM190 UPK3A BCL2L14 PSTPIP1 AXDND1 STAG3 PNLIPRP3 BFSP1 SLC4A8 CLCN1 SPAG6 OTOA ATP1A3 NT5DC4 DENND1B CYP3A4 DISP3 FAM13C CRHR1 TLCD4 ATP8B3 HSD17B3 SPINK5 ADAM11 HVCN1 TNNT1 MUC13 PLA2G6 RPGRIP1 CRYBA2 SPIN2A DOCK3 TLDC2 FLI1 EPPIN-WFDC6 CNTN4 EVPLL LYPD1 SFTPD H1-8 TMEM145 SDHAF3 FLT3 CATSPERD SERPINI1 CPLX3 GP6 ANKS1B MEF2C SLC35F1 PPEF2 AKAP19 MSH4 F5 CEP55 DEUP1 NKX2-5 HAUS7 IL1RAP OSM SAMD13 ERCC6L E2F7 ACAP1 ELANE ZGRF1 FGF1 ASIC4 SYNGR3 LGALS9C EPHA7 COBLL1 VWA5B2 RIPPLY3 CDH22 FRMPD3 SPIB KRT32 ZNF780A SLC6A13 DNAI1 ALDH5A1 REEP2 CFAP144 GLS2 BANP RAD51 CHODL REEP1 CD8A PLPP4 CNGA4 DNM3 CTNND2 SPATA6L KRT75 SPTLC3 CHGA ADD3 ZNF560 KCNH8 SPX PGC SCAMP5 AJAP1 CATSPERB FAM153A RGS20 SV2C ZNF391 GLDC FAM184B KRT39 DAPK2 SRL GPR173 ROPN1 HAL KREMEN2 DOC2A PRCD DNAH8 VSIG10L NTNG1 MMP20 HEATR4 RNFT2 PATL2 DMRT3 ANKS6 SPTBN4 PIK3AP1 ANKRD2 UGT2B7 GPR143 ABCG2 FKBP6 MAMSTR SYNDIG1L INSYN2B CDH4 LYPLAL1 ASAH2 YBX2 PLA2G10 TNNI1 MYEOV CFAP52 CATSPERE PRDM14 SYT5 CENPE SGCD GOLGA6A IZUMO1 CCDC39 SCAND3 RIPPLY1 ERICH6 TRPC6 SLC39A5 DCST1 SLC16A8 TMTC4 MYOCD USHBP1 CDCA2 GPR39 SYT15 EFCAB8 EXTL3 CXorf58 ATP13A4 MPPED2 SLC26A3 AGXT2 ZNF707 SCUBE3 CMC1 MEP1B GPR146 ARMS2 CARMIL2 MRAP COLEC11 AQP6 KCNC4 CD177 PLA2G4E MMP21 DPF3 SRCIN1 RAD51AP1 MB RNF128 NDUFAF6 SOX6 ROBO4 CATSPER1 EDAR SORL1 ELOVL6 PCSK4 NCAN CYP2B6 ZYG11A CD200R1 TMCC2 COL28A1 TNNT2 APC2 WDR62 TP63 ALDH3A1 FBXO24 HYDIN PAH RAB26 CAMKV NPAS3 TULP1 SLC26A4 IQCH DFFB ZNF772 COLEC10 GRIN2D NKAIN4 DNAH9 ZSWIM5 CRLF2 TSPOAP1 IKZF3 NEB WDR31 ADGRG3 POTEJ DMRTC1B NCAPG VSNL1 HBG2 XRCC3 CFAP141 MYLK4 TOGARAM2 CIBAR1 GBP6 LYL1 C19orf67 WFDC3 CCDC148 MAP2K6 PRAM1 CFI FRMD7 ZC2HC1B RANBP17 OR51I1 RAD21L1 THSD7B SSUH2 PCLAF GPLD1 TMOD4 CLXN CMPK2 GRIN2C DMXL2 ANO2 ASPM PANK1 SAMD15 PBK TTLL13 TRPC4 KCNE1 BTNL9 PITX1 CFAP46 STKLD1 ATP2B2 HOXA3 PSG1 POU2F2 DMD PSCA COL23A1 CHRM3 SPAG17 CDKL4 C12orf76 ACACB CNBD2 DACH1 C12orf56 PDZD4 EFCAB11 PLAC8 MUC17 WBP2NL SLC5A9 HOXD10 F2 C11orf65 FSD2 ZNF365 TDRD1 CYP4B1 P2RX2 METTL15 MUC3A TDRD9 NTRK1 CNNM1 SALL4 FOXP2 TOP2A DIAPH3 HIGD2B TTYH1 UTS2B DOK2 ARK2C SLC38A8 IRF5 CTTNBP2 AK5 RHOXF1 LGR6 PRR29 DRC1 KLHL3 COL22A1 PABIR3 UPK2 FAM131B TERB1 TBC1D3H SLC6A15 PCDH11X DOCK2 ELAVL2 MOGAT2 HNF4G KCNIP2 SPATA32 MAST1 ALK DGKI GFI1B CYP2A7 RDH12 SACK1A OIT3 PROZ CMKLR1 RASGRP2 ZFP2 GLT1D1 GARIN5B SLC2A5 PLCL1 C9orf50 ADGRG2 BUB1B CXCR2 CC2D2B MCF2L2 PDZD2 ADGRF4 ATP6V0E2 CKAP2L CFAP92 RNF32 RUNDC3A VEPH1 OSBPL5 SLC6A12 HPD RASAL3 VPREB3 GARIN2 TAFA2 CFAP57 VOPP1 FAT2 UNC5C YIPF7 RAD54B AMHR2 BEND6 MPP4 GAPDHS FXYD7 DYNLT2 TMPRSS9 ADGRL2 DNASE1L3 GRIK4 PTPN20 CD163L1 PNMT LYLDT1 RBP4 WNT5B FRMPD1 ACER1 ARMH1 SIDT1 PROC CACNA1F ARHGAP15 CYB5R5 CCDC158 LCK CAMK2B PLAC1 CBY3 DHRS9 KLHL10 ABCC6 S100PBP NOXRED1 CHRNB4 DUSP19 DLG2 ZFP30 TRIM7 SLC30A8 SLC27A6 CYP2C8 SLC5A2 CHD5 FNDC5 NINJ2 ACOT11 SKIDA1 APOBEC3A PVRIG MKI67 ADAM28 ZC3H12D MMEL1 FPGT-TNNI3K LEMD1 ZNF385D MTMR8 NR2E3 PPP1R1C BICDL1 ACOT12 ADGRF3 MCF2 RNF170 SSBP3 SMYD3 DYSF TLL2 GRAP KIF12 SPG21 SCN5A CFAP54 PAX6 CRTAM SLC14A2 DTL ARHGEF15 KCNH2 ZNF280D GABRB3 C1QTNF9 ABCC11 CALY PDZD7 DMC1 THEMIS TNNC1 TMEM232 CABP4 MADCAM1 EFCAB13 PCDH9 INKA2 FRY DNAI7 ANO7 CASQ1 CYP4Z1 TPTE2 GOLGA6D RUNDC3B CCDC33 OCSTAMP PNMA2 NKX3-2 OTOGL CLGN ADGRG6 DOCK8 FGF5 ALOX15 AGAP2 EPHB1 BCAN LRRC34 CACNA1B FAM178B SLC6A11 SUGCT MFNG LTK MYL3 COCH GFI1 GATA2 ANXA8L1 AFG1L PTCH1 IL31RA AKAP3 TMEM151B SRGAP3 CCDC30 FAM228A DNAJC22 GNAZ ZNF662 CD36 L1CAM GPC5 POLE2 SPEF2 RGS3 ARHGDIG CNTLN TBXAS1 HPSE SLC26A9 VIL1 FANCD2 NEURL1 SPNS3 AQP4 RUMY3 KCNJ4 CPNE9 ANXA13 MTTP HOXB3 KCNK12 UCMA FTCD WDR17 AGMO ST6GALNAC1 TCAF2 NLRP12 PGM5 HSD17B6 ITIH2 ADD2 ZBP1 ZNF112 CR2 DNAH2 DMRTC1 FAM3D PRRT4 LDHAL6A LANCL3 DPRX ITGAE LY6G6F CHIT1 ADAM22 FBXL13 NRG4 KIF17 CR1L SLC5A11 CUBN AFAP1L1 MGAT3 DNAH17 TGM3 LCA5L NALCN ACTN2 CDC45 RANBP3L IL2RB KIAA0319 HORMAD2 BARD1 CAMKMT CFAP97D1 ILDR2 ERBB4 CKMT2 SLC4A4 CDHR4 SLC15A2 NR1I2 KCNK9 ZPLD1 XAF1 CAGE1 KIF6 P2RX6 KY PLD4 GAL3ST1 TTC23L AHNAK2 IGFN1 PCSK9 DIO2 KIF20A PLCH1 SHOC1 KNL1 ATP6V0A4 DNAJB13 STAB1 SLCO2A1 CACNA1A TPX2 TLR6 SLC4A9 NCKAP5 DCT CRB2 CPNE6 IGSF23 AKAP6 DLGAP3 FHAD1 CYP11A1 RAPGEF4 HAPLN2 KEL CLDN16 ESR2 RAB40A SPDYC FYB2 P2RX5 NCR3 PCDHA2 STX1B KCNJ10 SGSM1 NTNG2 LCN6 OSBP2 GRIK1 PRUNE2 TMEM182 CADM2 MIP NCMAP CKMT1B A2ML1 RHCE PRSS55 VWF SLC18A2 S100A5 ART3 TRPM6 ART4 FAM131C COL4A6 TLCD3B MYOZ1 ZP1 MLIP NYAP1 C1QTNF9B SPMIP8 TEKT4 KCTD4 NXPH4 NOS2 PCED1B GYG2 ENPP3 SSC4D TBX1 ADORA1 CFTR INPP5D IL18RAP TCP11 SLC35F3 PDIA2 SEMA6D BTLA KLRC1 PALM3 IGDCC3 TMEM239 NPPB RSPH14 PRSS36 CIMIP2B TEKT1 PKLR ASAH2B P2RY6 SLIT1 DDX25 ZAR1 EMX1 RTBDN CHEK2 SLC15A1 TPTE TMEM255A FRMD4B CIT CCDC183 IL7 TRPM2 PKD1L1 CNTD1 PIK3R5 PXDNL RAPGEF5 NLGN1 KRT37 FAM81A GARNL3 HLA-DQB2 ATP13A5 TPH2 MEGF11 ST3GAL6 GPC6 ZFP64 CRYBB3 PCDH17 FER1L6 NFE2 DNAH11 COL21A1 ZNF630 SOSTDC1 NUF2 SLC5A8 DLGAP5 TBX4 UBQLN3 LDB3 CLEC18B PKIA RHOH SLC38A9 PARVG IL19 NR5A1 GUCY2C AMBP KIF4A ATP1A2 VASH1 MAP4K1 ARID3C CASP5 CLIC5 NRG2 ZFR2 SHANK2 TSPAN18 CLASP2 SPC25 GABRG3 VAV1 TEK FGGY CSRNP3 NTN5 SLC30A3 SLA2 VIPR1 NCF1 GJA5 NCF4 MSH5 DQX1 ADCY10 FYB1 STK31 SLC24A4 ADGRF5 SHISA9 C10orf90 CDH23 CMTM2 OVCH1 LRRC28 CERS3 TYROBP MUC12 AKNAD1 TRIM50 MGAT5B TMEM63C PNMA8A ATRNL1 RASGRF2 CYP3A43 HHATL PKNOX2 SCN3B TROAP CDHR2 UBE3D RASGRP1 TG ACSBG2 PRODH2 DNAI3 B3GAT1 HLF CLSPN CDC20B SLC44A5 CAPS2 TMEM213 HBZ CACNA2D3 HOXB6 NWD1 ADARB1 NMUR1 CCDC7 TRPM3 BNIP5 ESRRB PAX9 PTPRT SYT1 ACR CABP1 CAPN14 GSG1L ECE2 ACSBG1 SPMAP2 PRODH ABCG8 ENTREP2 IL17REL PLCXD2 EFHC2 TTLL10 GPD1 CSMD2 GNAL TMEM255B WFDC5 ZSCAN31 PPP2R2C KLRD1 PLAG1 UNC13A AK7 ANK3 CCDC169 CNGA1 AKAP14 MYRFL CLCNKA PLCB2 PRTN3 SEC14L5 NRK PTPRZ1 FGR SOHLH2 SHBG CRYGN CCDC85A MAPK10 TICRR GBP7 CCDC169-SOHLH2 PLXNC1 PLA2G4D HORMAD1 SLC22A16 FIP1L1 LHX5 SCUBE1 GRM4 CD79B RAD51B RGS6 SNAP91 NAALADL1 ASPG CTRB1 ANKRD18A ZNF385B ARHGEF4 CECR2 SLC1A2 HAVCR1 GLP1R LCN12 BLNK GALNT8 CACNA2D1 PHACTR1 SMTNL2 TSGA10 ZIC5 PIPOX ARHGAP45 DOK7 DNAI2 GOLGA8J KCNAB1 KRT9 GPR68 CCDC160 CR1 MRAP2 SCN11A TBX20 KCNH4 CD300A LIPK SLC11A1 MYO1A PFN4 NAALADL2 DISC1 TESC CFAP77 ERP27 ERG NAPSA KRT40 SLC22A13 NUBPL PNPLA5 EFCAB5 UMODL1 TRIM31 KLRC3 BMP5 MEIOB EQTN HECW2 NDC80 NPNT USP6 ITGAX EXO1 KIF18B LDHD FOLH1 TPK1 EFHB PLIN5 RRM2 TDRD5 SELP NCF2 PSD PKD2L1 RSPH10B2 NCAM1 RYR1 ZNF438 SGO1 GAS2 ATP8A1 POMC ALOX5AP NMNAT2 SNAP25 GSDMC LMTK1 MYCBPAP MACROD2 RIPOR2 MYBL2 KCNH3 SAXO5 XXYLT1 KLRG1 CENPK TSPAN32 ASB4 FBN2 ARSL LPAR6 HRC PRELID2 DNMT3B PDE2A RSPH10B IL36G RERGL CDC25C PPM1L ADTRP MOGAT3 BTC PPFIA4 TLE6 RSPO4 TPRG1 ENPP6 ABCC4 AGBL2 ARG1 KIF25 SLC25A41 CEACAM16 PKMYT1 KCNS3 SPDL1 TSNAXIP1 TMPRSS11B GUCY2D SH2D4B BRCA1 COL20A1 WDR49 C2 COL8A1 ENKUR SORCS1 CATSPER4 DPF1 NREP SLC26A7 CLTCL1 SLC23A1 PCLO ANKRD7 S100B DAB1 AMMECR1 PLXNA4 PGLYRP2 AOAH VAT1L MBP CPNE5 PLA1A EYA4 ART1 SLC30A10 ALKAL1 TTLL9 PNCK MYO7A CFAP61 GALNT9 TRIM46 DYNLRB2 CLEC7A KRT20 TBPL2 GYS2 C1QTNF6 AANAT MYO15A COL25A1 SKA1 DRD2 TPH1 ODAD3 BTBD16 ASXL3 PMFBP1 LPAR5 SLC16A9 CCDC81 LRRC66 IL22RA1 WEE2 ANO1 MYH15 AURKB ZNF610 PLK4 WDR38 HSF5 SPINK4 CPA2 PRDM5 ITGAL GPR179 FRS3 FAM227B CNDP1 ANKRD55 CYP2E1 SHCBP1 ALDH1L1 KBTBD12 IRAG1 APOBEC1 UPP2 LYRM9 LRRC20 HSH2D ESCO2 IQCF1 SLC45A2 ARHGAP22 C3orf22 CRYBG2 CHRFAM7A PRIMA1 SCNN1G MUC4 ASB2 VSIG1 PARP15 SKA3 TEX35 SLC9B1 GAREM2 ZNF214 CLCA2 ADGRV1 CSGALNACT1 KCNN3 ISM2 LRRC36 GGTLC3 GCGR TVP23A FSD1 PLSCR2 IL5 TFR2 PCDH12 IGSF22 UNC79 PON1 ACSM3 MCOLN2 TTC6 DNAH6 OPRK1 TESMIN NTRK3 SPATA22 LMTK3 ARHGAP9 PACRG MELK DLGAP2 APH1B AMY1A TPSAB1 CIB2 HOXA7 TBXA2R CATSPERZ DRC12 LGI2 HS3ST1 PRPH BCO1 HEPHL1 CLCNKB C2orf72 STPG3 ANKRD24 LUZP2 ST8SIA1 TENM1 LHFPL1 CYP17A1 KCNJ16 FAM180B PLEKHM3 ETV2 FAM78A TBC1D10C RIIAD1 HRK HIF3A STEAP1B PLIN4 DLGAP4 PTGER1 WFDC1 PSD2 SYPL2 GJB7 SUSD4 MGAM AGBL3 WAS CEMIP COL4A4 TLL1 GRAMD1B SLC6A17 EPM2A BRINP2 RAB3B NEK5 IP6K3 ABLIM2 HTRA4 LRRIQ4 SYT12 FOLR3 PHEX KIF5A DUOX1 HK3 CA4 ACOX2 MYRIP SCAI FUT6 KLKB1 ACSL6 SLC16A12 SELL GALNT13 STRC MDH1B TMEM150B RUFY4 SLC39A4 MYO1F LMO3 RAD9B CDH19 FEZF1 PRKCQ GINS1 SHD FOXM1 ELMO1 SKAP1 DNAH14 LFNG GPR158 ABTB3 CHRNA3 GRAMD1C MATK LRP1B KLRC2 PARPBP ITIH3 CDHR1 GH1 CYP19A1 GFRA3 ECT2L PTGS1 CCN6 TIE1 DNAH12 CACNA2D4 ACSM1 ACE2 LRMDA GRIA2 EMCN SLC4A10 PTX4 CYP27C1 DMBT1 GPR160 LOC102724197 LPO B3GALT5 DEPDC1 ZNF726 DUSP15 ALB CFAP44 CHN2 SCIN CA3 TMEM266 CARD11 SDR9C7 SLC16A7 CCDC73 DEPDC4 TMC7 FSTL4 IQGAP3 PIK3C2G MPL GRID2IP PLA2G7 CCNJL CNR2 C1orf167 DLGAP1 TMEM108 SDR42E2 ANKRD35 BCAT1 TACR1 PDE8B CATSPERT DPY19L2 PSG6 FBLN5 CFAP20DC PAK6 CRACD SLC6A7 M1AP MYO16 GAGE10 PALD1 PTPN22 INHBE SLC26A8 CPNE4 ENTPD3 LCT DISP1 EXOC3L1 MCMDC2 NUP62CL FCMR TSLP THEM5 MATN4 ZNF491 LMAN1L ANO3 GNAT1 C20orf173 AMY1B DNAH10 CLEC18C CNTNAP3B PRR5L SPATA9 AKAP7 PRSS50 CELF5 UNC5A KLK4 IMPG2 CCDC171 SPTB TCEAL6 PRKG2 C4orf36 SCN4A SYTL3 TMEM95 CDHR5 CDH13 UHRF1 ANKRD31 VGF RASGRF1 KIF15 DCDC1 HHAT SPATA7 PRICKLE1 KLRK1 ARMC2 AIFM3 MEIOC AMDHD1 KIF26B DAPL1 HMGCS2 PPIL6 PTPRB COL9A3 LAMP5 NLRC3 ERC2 GPR17 TMPRSS6 ZDHHC19 XKR9 BLM WFDC6 PABPN1L FNDC1 CEP128 PRR35 RBM46 CCNI2 LRRC31 IPCEF1 CYP4F12 DHRS2 MTMR7 SLC37A2 MCF2L CDHR3 TRABD2A RGS14 DYNC1I1 SCN8A HEATR9 CSF2RB CDH26 CFAP276 IGFBPL1 PPP1R14D SCIMP REN MEIG1 KCNN2 IGF2BP3 ZNF705A CDCP2 SRPK3 TTC34 NOL4 CACNG7 BCL11A BCAS1
Column: ncomms7351-s4.xlsx-lum_vs_stem-like-Name

Paper: PMC4346612 (part 2 of 4)
